Paper: PMC8054771
Source: Rummagene, which extracts columns of genes from supplementary tables. Genes are given as human symbols even where the study used another organism, and not in the table's order.

Column: v1.xml-Table_1-Genes
Genes (79): ACVRL1, ACYP2, ADAT2, ARHGEF10, ASF1A, ATL3, ATOSA, BCL9, BSN, C11orf52, CACNG3, CAP1, CEP41, CHODL, CLPB, CNTN2, CNTN6, CRIP1, CSF3R, CTSG, DCPS, DNAJB7, DUSP12, EOLA2, FAAP24, GABRA3, GJC1, GPRC5B, HCN1, HDAC8, HEXA, HOXD11, HPSE, IL1A, IL9, IMPA2, KCNH2, KLHL18, KLHL2, KMT2B, LSMEM1, MOB1B, MRPL38, MSN, MTMR4, MUC12, MYO5A, MYORG, NDUFA11, OR10H4, OR4C16, OR4D10, PDIA6, PDZK1IP1, PRKAR2B, PSEN2, PTGS1, RASGRP2, RBAK, SEMA4C, SIRT6, SLC17A2, SLC25A6, SLC30A9, SLC35E3, SLC41A2, STX5, TAFA2, TESMIN, TM6SF2, TOMM5, UBE2J2, VSIG4, ZNF224, ZNF343, ZNF454, ZNF564, ZNF778, ZNF837
